Paper: PMC4305028
Gene lists read by software from the paper's tables and supplementary files (Rummagene). Names were converted to human gene symbols, whatever the organism studied; row order is not kept.

Column: NIHMS628097-supplement-1.docx-0-Locus
Caption: activating transcription factor 7 interacting protein (ATF7IP), and ankyrin repeat domain 44 (ANKRD44) loci (**Supplemental Table 1**)
Genes (5): ANKRD44, ATF7IP, C7orf57, PNP, PRKG1

Column: NIHMS628097-supplement-1.docx-1-Gene
Caption: activating transcription factor 7 interacting protein (ATF7IP), and ankyrin repeat domain 44 (ANKRD44) loci (**Supplemental Table 1**)
Genes (142): ADAMTS18, ADARB2, ADCY2, AGA, AGMO, ANGPT4, ANKRD44, ARHGEF28, ARK2C, ASAP1, ASPH, ATF7IP, ATOH8, ATRNL1, BCL11B, BCL2L1, BMP6, BNC2, BRD9, C19orf18, C7orf57, C8orf34, CAB39, CACNA1C, CALD1, CCDC148, CD109, CDH13, CFDP1, CGNL1, CHD7, CHIA, CLVS1, CNTNAP2, COQ6, COX4I2, CPSF2, CRACR2A, CRMP1, CTIF, CTNNAL1, CYFIP2, DCC, DLGAP3, DLL1, DPP6, EFNA5, EML4, EPHB1, EXOC6B, FAM107B, FBXL7, FGD2, FOXN3, FRRS1L, FSTL5, GFPT2, GLIS3, GRHPR, GRID2, GRM7, HIF3A, IQCB1, ITGA4, ITGAM, ITSN1, KCNB2, KDR, KIF26B, KIRREL3, KLHL29, KRI1, LHFPL6, LSAMP, MACROD1, MAST4, MEIS2, MNX1, MPPED2, MVD, MYOF, NCKAP5, NEGR1, NELL1, NRG3, NRXN1, OPCML, OSR1, P3H3, PACRG, PALD1, PALM2AKAP2, PAX5, PDE8B, PDZD2, PKD1L1, PKNOX2, PLCB4, PLD5, PLEKHH1, PLSCR1, PMP22, PPIP5K2, PPP2R5E, PRKG1, PRKN, PSMD12, PTPRN2, RAB6B, RAD18, RALA, RBFOX1, RGMA, RNF149, RNF166, RNF220, RNLS, RORA, SDCCAG8, SEMA3E, SEMA5A, SEMA6A, SH3RF3, SKP2, SLC12A3, SLC2A9, SLC9A9, SMAD3, SORBS2, SOX6, SRD5A2, SULF1, SYT6, TBL1XR1, TCF7L2, TCP11L1, TMEM131L, TNIK, UGT3A2, WDR27, ZMIZ1, ZNF385D

Column: NIHMS628097-supplement-1.docx-1-Left_gene
Caption: activating transcription factor 7 interacting protein (ATF7IP), and ankyrin repeat domain 44 (ANKRD44) loci (**Supplemental Table 1**)
Genes (146): A1CF, ABITRAM, ALPL, ANKRD44, ARL14EP, ASPH, ATF7IP, ATG4D, ATP8A1, BCAR1, BCL6, CBX6, CD200R1L, CDH19, CEP170, CERS3, CHD2, CHMP7, COL26A1, COX4I2, CRYZL1, CWC27, CYBA, CYRIB, CYTH4, DCP1B, DEPDC7, DLX2, DOCK1, DPP6, DRD2, EDAR, EN1, ERC1, ERI3, ETAA1, EVC, F13A1, FAM110A, FAM161B, FERD3L, FGF18, FGF23, FNDC9, FRMD4A, GAP43, GCFC2, GIN1, GNLY, GOLGB1, GPHB5, GPR162, HELZ, HSPA13, ID1, IGFL1, INSC, IRX1, IVNS1ABP, JAG1, KCNA5, KHDRBS3, KLHL4, LGALS2, LHX2, LHX5, LILRA5, LIN52, LMBRD2, LMO4, LTBP1, LYPD1, MAPK9, MBP, MCPH1, MELK, METTL21C, MMRN1, MND1, MPHOSPH6, MTCH1, MYT1L, NDUFB1, NEIL3, NFIB, NKX2-6, NMUR1, NODAL, NOM1, NPVF, NREP, NRXN1, NTNG2, NUP93, OR13C4, OTUB1, OXTR, PCLO, PDLIM3, PGAP1, PIP4P1, PKDCC, PLCB1, PLEKHF2, PLSCR2, PLSCR4, PRKN, QKI, RAB2A, RAPGEF2, RBM7, RIPPLY3, RXRA, SEC16B, SLC17A5, SLC2A2, SLCO1C1, SMCHD1, SMIM12, SNAI3, SND1, SRPRB, ST3GAL4, STARD4, SUN3, TENM4, TIGD2, TMEM200A, TMEM229B, TMEM245, TRIB2, TRIM72, TRPM1, TRPM3, TRUB1, UGT1A10, UGT3A1, UPP2, UTP15, WDR43, XDH, ZBTB21, ZCCHC7, ZNF385B, ZNF536, ZRANB2

Column: NIHMS628097-supplement-1.docx-1-Right_gene
Caption: activating transcription factor 7 interacting protein (ATF7IP), and ankyrin repeat domain 44 (ANKRD44) loci (**Supplemental Table 1**)
Genes (150): ADAMTS6, AGBL3, AGPAT5, ANKRD44, ANO5, APOBEC3A, ASPH, ATAD2B, ATOH1, ATP5PO, AUTS2, BCL2L1, C1D, C6orf120, CA10, CD109, CD200R1, CDKN2D, CDNF, CEMIP2, CEP55, CERKL, CFAP418, CFAP90, CIMAP3, CNOT6, CNTLN, CNTN6, COG6, COL18A1, COL5A1, COX7A2L, CREG2, CRIM1, CSTF2T, CTU2, CYRIA, DACH1, DCDC1, DLL1, DSEL, EAF2, ELFN2, EMILIN2, ENC1, ENTPD5, EPB41L4B, ERCC4, FAM76B, FBXL14, FGF6, FLRT1, GALNT18, GALR1, GCOM1, GFRA1, GGA1, GNB3, GOLPH3, GPR26, GPRIN3, GRXCR1, HERPUD1, HJURP, HMCN1, HSBP1, HTR1F, HUS1, ITGA6, ITGAX, ITM2C, LAMP5, LILRA4, LIPJ, LMBRD2, LMCD1, LOXHD1, LRATD1, LRRTM4, MACIR, MARCO, MEOX2, MYL10, NADK2, NDST3, NEK6, NFATC2, NIPAL4, NPS, NR4A2, NREP, NUDT7, OR13C3, OSR1, PACRG, PARP11, PCARE, PIGH, PIGP, PKN2, PLD1, PLSCR5, POLR1F, PPIF, PPP2R3A, PPP5C, PRF1, PTGDR, R3HCC1, RAD18, RASGRP3, REXO2, RIPK4, RSPO4, RYBP, SAMSN1, SEMA3A, SETD3, SETX, SLC1A1, SLC24A4, SLCO1B3, SLCO5A1, SMAD7, SMIM23, SMYD3, SNAI3, SPR, ST3GAL5, ST6GALNAC5, STC1, TEKT3, TERF1, TLR3, TMEM170A, TMEM245, TMEM53, TMPRSS5, TPX2, TRIP13, TSHZ3, TXNDC5, UPP1, VPS13C, VSX2, WDR1, WDR41, ZDHHC21, ZKSCAN1, ZNF606

Column: NIHMS628097-supplement-1.docx-3-Locus
Caption: activating transcription factor 7 interacting protein (ATF7IP), and ankyrin repeat domain 44 (ANKRD44) loci (**Supplemental Table 1**)
Genes (20): ANKRD44, ATF7IP, BCL11B, CDH13, EFNA5, EPHB1, FAM107B, KDR, LAMTOR4, LILRA4, NRG3, PALD1, PKNOX2, PLEKHF2, PRKG1, RPTOR, SLC9A9, TENM4, TOGARAM2, ZNF385D

Column: NIHMS628097-supplement-1.docx-4-Locus
Caption: activating transcription factor 7 interacting protein (ATF7IP), and ankyrin repeat domain 44 (ANKRD44) loci (**Supplemental Table 1**)
Genes (18): ASAP1, BCL11B, CCDC85A, CLVS1, CRACR2A, FSTL5, GRHPR, MDGA2, NRG3, NRXN1, PALD1, PMP22, RALA, SLC2A9, TENM4, TNFRSF10A, TNIK, TRPM1

Column: nihms628097.nxml--Locus
Caption: of discovery and replication sets, but none of the loci have been formally replicated. **Table 2**  List of top SNPs associated with serum IFN-α in African-AmericansNRG3ANKRD44LOC729506ASPHPLCB4FGF18RBFOX1PLEKHF2KCNA5
Genes (8): ANKRD44, ASPH, FGF18, KCNA5, NRG3, PLCB4, PLEKHF2, RBFOX1
